Paper: PMC10695998
Gene lists read by software from the paper's tables and supplementary files (Rummagene). Names were converted to human gene symbols, whatever the organism studied; row order is not kept.

Column: 41467_2023_43507_MOESM6_ESM.xlsx-Fig_2b-10x_Competition
Caption: Source Data
Genes (51): AGGF1, APOB, ARAP1, ATAD5, BRD2, BRD3, BRD4, CADM4, CAPN15, CASP8AP2, CBX4, CCNT1, EIF3L, GSDME, GSE1, GSTK1, INO80B, KANSL1, KMT5B, L3MBTL2, LEPROT, MAP2K1, MED1, MED20, NBEAL1, NPAT, NSD2, NSD3, NT5C2, ONECUT2, PLEKHA8, PRKAB1, PSD3, PSMD2, RFC4, RFC5, RFT1, RHBDD2, RNASEL, STAM, TAF1, TMED9, TRAK2, TRMU, UBA6, UBTF, VPS8, ZHX2, ZMYND8, ZNF518A, ZNF687

Column: 41467_2023_43507_MOESM6_ESM.xlsx-Fig_2b-20x_Competition
Caption: Source Data
Genes (58): AAAS, AFF2, ARAP1, ATAD5, BRD2, BRD3, BRD4, CADM4, CASP8AP2, CBX4, CCNT1, CHD9, DCLK1, ECHDC1, EIF3L, EPC1, GSE1, GSTK1, GSTP1, HDGFL2, HECTD2, IDE, IPO9, KANSL1, KMT5B, KPRP, L3MBTL2, LEPROT, MAP2K1, MED1, MED20, MED26, NBEAL1, NPAT, NSD2, NT5C2, PCSK6, PCYOX1, PRKAB1, PRKACA, PSD3, PSMD2, RFC2, RFC5, RPL37A, RPS21, SIM1, STAM, TAF1, TLN2, TMED9, TRAK2, TTC27, UBTF, VPS8, ZMYND8, ZNF518A, ZNF687

Column: 41467_2023_43507_MOESM6_ESM.xlsx-Fig_3c-DDA
Caption: Source Data
Genes (44): AFF2, AGGF1, APOB, ATAD5, BRD2, BRD3, BRD4, CADM4, CASP8AP2, CBX4, CCNT1, CHD9, DCLK1, EIF3L, GSDME, GSE1, GSTK1, GSTP1, HDGFL2, HECTD2, INO80B, IPO9, KANSL1, KMT5B, L3MBTL2, MED1, MED20, MED26, NPAT, NSD2, NSD3, PCYOX1, RFC2, RFC4, RFC5, RPS21, SIM1, TAF1, TMED9, TTC27, UBTF, ZMYND8, ZNF518A, ZNF687

Column: 41467_2023_43507_MOESM6_ESM.xlsx-Fig_3c-DIA
Caption: Source Data
Genes (47): ACLY, ACSS2, ADSL, ATAD5, ATP6AP1, ATP6AP2, BOP1, BRD2, BRD3, BRD4, CDKN1A, CHML, CPNE7, EZR, FGFR1OP2, FOS, FRAT1, GSTK1, HSPB8, KMT5B, LUC7L2, LZTFL1, MRPL46, NACA, NAPG, NDRG2, NSD3, NUCB2, PAPSS1, PARD6G, PDK2, PDRG1, PGD, PPCS, PSMD1, RNPEP, RSU1, SMURF2, SNX5, SRP54, SYF2, TEX264, THOC5, TKT, UBTF, UFD1, ZNF711

Column: 41467_2023_43507_MOESM6_ESM.xlsx-Fig_3c-Overlap
Caption: Source Data
Genes (8): ATAD5, BRD2, BRD3, BRD4, GSTK1, KMT5B, NSD3, UBTF

Column: 41467_2023_43507_MOESM6_ESM.xlsx-Fig_3d-id
Caption: Source Data
Genes (241): ABCF1, ACIN1, ACLY, ACSS2, ADSL, ADSS2, ALDH9A1, ALKBH8, AMOTL1, ANK2, ANLN, ANXA1, APPL1, ARHGAP21, ARHGEF12, ARID2, ARPC2, ATAD5, ATP6AP1, ATP6AP2, BACH1, BAG3, BAX, BCL11A, BCOR, BCS1L, BEND3, BOP1, BORCS5, BRD2, BRD3, BRD4, BRD9, CAPNS1, CASK, CAST, CBX4, CCDC50, CCT6A, CDC16, CENPH, CEP350, CHD4, CHML, CLPX, CNDP2, CNOT12, COPB2, CPNE7, CSRP2, CSTF2, CSTF2T, CUL4B, CUL5, DDX1, DDX17, DHX16, DHX36, DHX9, DLG5, DNMT1, DPYSL3, DUS1L, DVL2, EFL1, EIF3J, EIF4B, EIF5A, EIF5B, EP400, EZR, FAHD2A, FAM50A, FBXO45, FBXO5, FGFR1OP2, FKBP15, FNBP1L, FOS, FRAT1, FXR1, GABPA, GOPC, GPAM, GPATCH11, GPRC5A, GTF2E1, H4C16, HELLS, HEXIM1, HNRNPA2B1, HNRNPA3, HNRNPK, HNRNPL, HNRNPR, HNRNPU, HNRNPUL1, HSPB8, IFT172, IPO7, IRGQ, KIAA1217, KIF18B, KMT2D, KMT5B, LCP1, LLGL1, LRRFIP1, LRSAM1, LRWD1, LUC7L2, LZTFL1, MAPRE1, MED26, MFAP1, MICAL1, MRPL46, MSL2, MTDH, MYO1E, MYO5B, N4BP2, NAA50, NAB1, NACA, NADK2, NAP1L1, NAPG, NDE1, NDRG2, NEDD8, NSD2, NSD3, NSF, NUCB2, OCLN, OSBPL11, OTUD4, PAPSS1, PAPSS2, PARP1, PCCA, PCM1, PCYT2, PDCD5, PDCL3, PDIA3, PDK2, PDLIM1, PDLIM5, PDRG1, PFDN2, PFDN5, PGD, PHKB, PKN1, PLS3, PNN, PNP, POLDIP2, POLR2C, POLR2I, PPCS, PRDM2, PRDX1, PRPF3, PSIP1, PSMD1, PSPC1, PTBP1, PTPN1, RANBP1, RANBP2, RDX, RFC2, RPS6KB1, RPSA, RSU1, RTF1, RUVBL2, SARNP, SASH1, SCAMP1, SCRN3, SEC16A, SEPTIN10, SERBP1, SF3B3, SHMT2, SKIC2, SLC22A23, SLFN11, SLK, SMARCA4, SMURF2, SND1, SNX30, SNX5, SPAG7, SRA1, SRP54, SRPRB, SSB, SSBP1, STAMBPL1, STIP1, STRN3, STX7, SUCLA2, SUPT7L, SYF2, SYMPK, SYNE2, TDRD7, TET2, TEX264, THADA, THG1L, THOC5, TIAL1, TKT, TMOD1, TNPO1, TOP2A, TUFT1, TXNL1, U2AF2, UBTF, UBXN4, UFD1, USO1, VCP, VCPIP1, WBP2, WDR12, WNK2, XAB2, ZC3H18, ZMYND8, ZNF420, ZNF711

Column: 41467_2023_43507_MOESM6_ESM.xlsx-Fig_3e-id
Caption: Source Data
Genes (276): ACIN1, ACLY, ACSS2, ADSL, ALDH9A1, ALKBH8, AMOTL1, ANXA1, APPL1, ARHGAP21, ARHGEF11, ARHGEF12, ARPC2, ATAD2, ATAD5, ATP6AP1, ATP6AP2, BACH1, BAG3, BAX, BCS1L, BDP1, BEND3, BOP1, BRD2, BRD3, BRD4, CACYBP, CAPNS1, CASK, CAST, CBX4, CCDC50, CCT6A, CDC16, CDKN1A, CDV3, CENPH, CEP350, CEP41, CHML, CLPX, CNDP2, CNOT11, CNOT12, COPB2, CORO7, CPNE7, CSTF2, CSTF2T, CUL4B, CUL5, DBNL, DDX1, DDX17, DFFA, DHX16, DHX36, DHX9, DLG5, DNAJB1, DNAJC8, DNMT1, DPYSL3, DUS1L, DVL2, EFL1, EHD1, EIF3J, EIF3K, EIF4B, EIF5A, EIF5B, ELP5, EP400, EZR, FAM120B, FANCI, FAT1, FBXO45, FBXO5, FGFR1OP2, FKBP15, FKBP4, FNBP1L, FOS, FRAT1, FRYL, FXR1, GABPA, GMNN, GPAM, GPATCH11, GPN1, GPRC5A, GSTK1, GTF2E1, H4C16, HAT1, HBS1L, HELLS, HEXIM1, HMGCS1, HNRNPA2B1, HNRNPA3, HNRNPK, HNRNPL, HNRNPR, HNRNPU, HNRNPUL1, HSPA4L, HSPB8, ICA1, ICE1, IFT172, IPO7, IRGQ, ISY1, ITPKB, KIAA1217, KIF18B, KMT2D, KMT5B, LCP1, LLGL1, LRRFIP1, LRSAM1, LRWD1, LUC7L2, LZTFL1, MAP1A, MAPRE1, MED26, MFAP1, MICAL1, MNAT1, MRPL46, MSL2, MTDH, MTR, MYO5B, N4BP2, NAA50, NAB1, NACA, NADK2, NAP1L1, NAPG, NCK2, NDE1, NDRG2, NEDD8, NEMP1, NSD2, NSD3, NSF, NUCB2, OCLN, OSBPL11, PAPSS1, PAPSS2, PARD6G, PARP1, PCCA, PCM1, PCYT2, PDCD2L, PDCD5, PDCL3, PDIA3, PDK2, PDLIM1, PDLIM5, PDRG1, PFDN2, PFDN5, PGD, PLAA, PLS3, PNN, PNP, POLR2C, POLR2I, PPCS, PPIL2, PPM1G, PPWD1, PRDX1, PRDX6, PRPF3, PSIP1, PSMD1, PSMD8, PSPC1, PTBP1, PYM1, RAB3IP, RABEP1, RANBP2, RASAL2, RDX, RFC2, RNPEP, RPRD2, RPS6KB1, RPSA, RSRC2, RSU1, RTF1, RUVBL2, SARNP, SASH1, SCAMP1, SCRN3, SEC16A, SEPTIN10, SERBP1, SF3B3, SHMT2, SKP1, SLC22A23, SLFN11, SLK, SMURF2, SNX3, SNX30, SNX4, SNX5, SRA1, SRP14, SRP54, SRPRB, SSB, SSBP1, STAMBPL1, STIP1, STRN3, STX7, SUCLA2, SUPT7L, SYF2, SYMPK, SYNCRIP, TAF2, TARDBP, TDRD7, TET2, TEX264, THADA, THOC5, TKT, TNPO1, TOP2A, TRIP12, TUFT1, TXNL1, U2AF2, UBL4A, UBTF, UBXN4, UFD1, USO1, VCP, VCPIP1, WBP2, WDR12, WNK1, WNK2, XAB2, YEATS2, ZC3H15, ZC3H18, ZMYND8, ZNF446, ZNF711, ZNRF2

Column: 41467_2023_43507_MOESM6_ESM.xlsx-Fig_4c-id
Caption: Source Data
Genes (39): ARL3, ASH1L, ATP6AP2, AURKA, BLOC1S2, BORCS5, CAPNS1, CDK13, CHMP4A, DDHD1, DDX51, DLD, DNAJC9, ELK1, EZH2, GLI3, GMIP, HEBP1, HOXD8, IFT27, IQCB1, KAT8, MTA1, NAA35, NAP1L1, NAPG, NOL9, NOS1AP, NUFIP1, ODF2, OXR1, RB1, RPP25L, SNX30, SPC24, TACO1, TAPT1, TEX264, VMA21

Column: 41467_2023_43507_MOESM6_ESM.xlsx-Fig_4d-id
Caption: Source Data
Genes (51): ACLY, ARPC3, ASH1L, ATP6AP2, AURKA, CHMP4A, CIAPIN1, DDHD1, DLD, EZR, FBRSL1, FKBP4, GMIP, HEBP1, IFT27, KAT8, KIF3A, MAP2K6, MDH2, MRPS23, NAPG, NOL9, NOS1AP, ODF2, PAICS, PAPSS1, PHGDH, PPP2R3A, PRDX4, PSMD1, ROCK1, RPL14, RPP25L, SHMT2, SNX30, SNX4, STIP1, STX7, TACO1, TAPT1, TBCB, TEX264, TFAP4, TIMM44, TNPO1, TPD52L2, TRAP1, TSC22D4, TTC1, VMA21, VPS26C

Column: 41467_2023_43507_MOESM6_ESM.xlsx-Fig_5e-10x_Competition
Caption: Source Data
Genes (63): AARSD1, ABR, ADSS2, ANAPC2, ANAPC4, APOBEC3C, ARAF, ARMC8, ATF2, BAG2, BRAF, CCDC137, CNOT4, CS, DAXX, DNAJA2, E2F8, FAM114A2, FBXL14, FLAD1, FRYL, G3BP1, GLRX3, HAUS5, HDAC6, IFT27, KSR1, LRBA, MAP2K1, MAP2K2, MAP2K5, MBD1, MCL1, MIF, MRPS7, MT-CO2, MTSS2, NANOS1, NECAP2, PAPSS1, PARP14, POLR2L, PPM1B, PROSER1, RALGPS2, RNGTT, RPA2, RPL10A, SLC25A13, SSR3, STK38L, SUPT4H1, TIMM23, TMEM126A, TOM1, TRIO, TUBB, UTP18, VAMP7, WDR1, YEATS4, ZNF185, ZNF607

Column: 41467_2023_43507_MOESM6_ESM.xlsx-Fig_5e-20x_Competition
Caption: Source Data
Genes (42): ABRAXAS2, ACAA1, AIFM1, ALDH1A2, ARAF, ARG1, ASXL3, BCCIP, BIRC5, BRAF, CCDC137, CNOT4, CS, E2F8, ESS2, ETV6, FBXL14, FRYL, GLRX3, GRK4, HAUS5, IQGAP3, KSR1, LRBA, MAP2K2, MAP2K5, MBD1, MCL1, METTL16, MRPS7, MSANTD7, RPL10A, RPL13, SLPI, SSR3, THAP4, TIMM23, TMEM126A, TOM1, UBE3D, UTP18, VPS53

Column: 41467_2023_43507_MOESM6_ESM.xlsx-Fig_5g-10x_Competition
Caption: Source Data
Genes (124): ABRAXAS2, ADAT1, ALDH1A2, AP1B1, APPL1, ARAF, ARHGAP44, ATP7B, ATXN7L1, BTBD10, C19orf25, CAP1, CAPRIN2, CAV1, CENPC, CENPV, CEP20, CFAP410, CPNE8, CSNK1D, CTTNBP2, DHCR7, DLST, DUS2, DUSP3, DYNC2LI1, ECD, EIF3B, ELP5, EMC9, EPRS1, FAM32A, FANCA, FEZ2, FOXO4, GAB2, GNAI3, GNB1L, GPRC5A, HIP1, HJURP, HNRNPA1, HNRNPC, HNRNPLL, IARS1, IFT122, INTS9, IST1, KBTBD7, KEAP1, KIF5B, KIZ, KLF10, KPNB1, KRT2, KSR1, LMF2, LONP1, LRP6, LRRC26, MAP2K1, MAP2K2, MAPK7, MARCKS, MARCKSL1, MBD1, MBOAT7, MBTD1, MCCC2, MDC1, MEX3C, MIDEAS, MPHOSPH8, MRPL43, MRPL54, MRPS11, MRPS2, MRPS30, MSANTD2, MYH9, MYL6, MYO5B, MYSM1, NFATC2, NPAT, PAICS, PDE6D, PEBP1, PJA2, POLD2, PRKAR2A, PSMC5, PTGR3, QARS1, QTRT1, RALYL, RIOX1, RPL26L1, RPLP1, SBF2, SCMH1, SEPTIN2, SGO2, SLC12A4, SLX4IP, SNRNP70, TAOK2, TCAF1, TCEA1, TFAP4, TMCC3, TOR1AIP2, TPPP, TRAP1, TRIM5, UBE2S, UBOX5, VPS26A, VWA5A, WDR26, ZNF107, ZNF362, ZNF552, ZNF800

Column: 41467_2023_43507_MOESM6_ESM.xlsx-Fig_5g-20x_Competition
Caption: Source Data
Genes (129): ABRAXAS2, ACLY, ADAT1, ALDH1A2, ANKRD12, AP1B1, APPL1, ARAF, ARHGAP44, ATP7B, ATXN7L1, BTBD10, CAP1, CAPRIN2, CAV1, CCP110, CENPC, CENPV, CEP20, CFAP410, CLOCK, CPNE8, CTTNBP2, CUL3, DHCR7, DLST, DUS2, DYNC2LI1, ECD, EIF3B, ELP5, EMC9, EPRS1, FAM32A, FANCA, FEZ2, FLOT1, FOXO4, GAB2, GNAI3, GNB1L, HIP1, HJURP, HNRNPA1, HNRNPC, HNRNPLL, IARS1, IFT122, INTS3, INTS9, IST1, KBTBD7, KEAP1, KIF5B, KIZ, KLF10, KPNB1, KRT2, KSR1, LMF2, LONP1, LRP6, LRRC26, MAP2K1, MAP2K2, MAPK7, MARCKS, MARCKSL1, MBD1, MBOAT7, MBTD1, MCCC2, MDC1, MEX3C, MIDEAS, MPHOSPH8, MRPL43, MRPL54, MRPS11, MRPS2, MRPS30, MSANTD2, MYH9, MYL6, MYO5B, NDUFA10, NFATC2, NPAT, PAICS, PDE6D, PEBP1, PJA2, POLD2, PRKAR2A, PSMC5, PTGR3, QARS1, QTRT1, RALYL, RIOX1, RPL26L1, RPLP1, SBF2, SCMH1, SEPTIN2, SGO2, SLC12A4, SLC3A2, SLX4IP, SNRNP70, SZRD1, TCAF1, TCEA1, TFAP4, TMCC3, TOR1AIP2, TP73, TPPP, TRAP1, TRIM5, UBE2S, UBOX5, VPS26A, VWA5A, WDR26, ZNF107, ZNF362, ZNF552, ZNF800
